Paper: PMC10903816
Gene lists read by software from the paper's tables and supplementary files (Rummagene). Names were converted to human gene symbols, whatever the organism studied; row order is not kept.

Column: pone.0298835.s002.xlsx-Tabelle1-Unnamed_3
Genes (117): AMMECR1L, PLA2G12A, TFEC, EYA2, LSG1, KCTD17, VMA12, FLNB, GUSB, GOSR2, SIDT2, PLEKHB1, TMEM41A, SMARCE1, B4GALT7, ATP2A3, TGM2, SNX12, TCF21, MVK, PACSIN2, CHMP1A, DNAJC22, KCTD7, TRIM52, DBT, SERTAD3, ABAT, SPSB1, CHST13, MBOAT1, KPNA6, ANGPTL7, PGAP4, ATXN7L1, INSL3, REEP6, CD300LG, CUX2, BBS2, RAMP3, BCDIN3D, TEX261, TMEM229B, KRT6B, MED19, SHLD1, C5orf22, ZZZ3, PDE1B, TFB1M, SORL1, TCP11, ARAP3, TGOLN2, DEXI, CHTF8, DBH, TBCC, NXPE4, PEX12, AAGAB, FRMD4B, SLC38A7, TEK, PSMC3IP, AJAP1, DPF2, PLEKHG4, TPM1, NTNG2, TRPV6, PARP11, CDKN2B, PON3, CORO2A, NAA50, CCDC17, WDR45B, SCAMP5, ASB13, TPRG1L, C2CD2L, ARPC5L, CREB3L2, KRT6A, PARP16, TFDP1, SLC25A42, FBLN5, SLC7A6, PDPN, DAGLB, BDNF, KLHL29, TRIM25, CCNG1, PINK1, MC2R, CYTH4, PCMTD2, CLN3, ALKBH1, MARCHF9, SMIM13, RFX2, COL27A1, TMEM125, NKPD1, HPCAL1, TMC7, BRPF3, ELMO1, TAF4B, GRM3, NOL6, KCNC4

Column: pone.0298835.s003.xlsx-Tabelle1-Unnamed_2
Genes (198): TEK, SH3PXD2A, HSPA1B, JMY, FGB, BRPF3, RPL35A, COL4A1, IGFBP3, RHOB, NTRK3, MAOA, CRHR2, UBR5, FKBP5, AKT1, SYBU, BMP7, DOCK9, EGLN1, PCBP1, TOPORS, KCTD12, TFRC, BCL6, SPRY2, LRP6, SMARCA4, ERBB3, RPS4X, MYO6, ERBB2, MTDH, DDAH1, ZNF75D, GABRA6, TP63, VSNL1, NCOA3, TNFAIP3, CCNA2, RPSA, CADM1, ARPC5, CEP104, NTF3, LGALS1, PLOD3, CCDC88A, MLXIP, NCAPG, RPL24, DOCK1, NFIB, ACSL6, MARCKS, RBM39, PLEKHB1, CEBPB, TASL, LGALS9, FUBP1, MTA1, NET1, EGFR, CD151, TAP1, FASLG, BASP1, FZD6, ADAM22, RGS2, BMP6, PLK1, BUB1B, BTG1, HTR2C, HDAC6, REST, CCN1, PIK3R1, HNRNPK, GDF5, PTX3, DERL1, RPS2, ADORA2A, RASA1, CXCR2, FBXO11, BMPR2, TTC22, TGFBR3, CCDC93, ARIH2, NCOA1, ARHGAP19, OXTR, SFXN1, ALMS1, NUP214, DAXX, BMPR1B, IGF1R, SCAMP5, SLC6A2, TIAM1, MMP14, TCEAL1, GLIS2, TPM1, ICAM1, SORL1, MTHFR, IL12A, IRF5, UBE2N, DNM1L, ACLY, SOD3, SPRYD4, CBX4, CDKN1A, TACC1, TM9SF3, RNF17, HDAC4, NAV3, TICAM2, TLR3, ZGLP1, SP1, WNT1, PTMS, DOCK2, STX4, IL1B, NTRK2, TCF7, DOCK11, DUSP10, MSH6, APAF1, SPG11, VAPB, PCSK6, CCR1, TET2, ICOSLG, CDK2AP1, PTEN, RBFOX2, CLPTM1L, CSF1R, PEX5, MYCBP, CCKBR, MECOM, PPIF, CLU, TGFBI, RCOR1, RAB5B, HIF1A, ELP5, SOCS6, SNAI1, SLC2A1, CDS2, SOCS1, PAK4, CCKAR, LGALS14, SNX12, TP53BP2, POMC, BSG, ACVR1C, E2F1, TCF21, MTAP, DNHD1, BDNF, MSLN, ESR1, DOCK6, FOXO1, SMN1, LBP, SIRT1, PLAT, BCL10, HMGB1, RXRA, ANP32A, PPM1K, TGFB2, SOX5

Column: pone.0298835.s004.xlsx-Tabelle1-Unnamed_2
Genes (42): RAB40C, EGFR, AGO4, EWSR1, LIN28A, TRIM71, DICER1, PARP1, EZH2, AGO1, AURKB, ITGB3, HMGA2, E2F2, HRAS, PAK1, CDK6, IGF2, WNT1, NRAS, NR1I2, VDR, PRDM1, RAVER2, FOXA1, CASP3, UHRF2, NKIRAS2, KRAS, MAP4K4, CCR7, HMGA1, CCND2, IL6, APP, PKM, HAS2, NF2, MPL, ARG2, TNFAIP3, RRM2

Column: pone.0298835.s005.xlsx-Tabelle1-Unnamed_1
Genes (141): SSH2, CCKBR, CRK, PIP5K1A, AKT1S1, IGF2, QSOX1, RASSF1, EGFR, PRKACB, MAPKAPK3, DUSP3, CCL22, TOLLIP, ITGA5, FZD5, WNT1, ANXA2, NRAS, TNFAIP3, TNF, HRAS, EPO, NCF2, E2F2, ADRB3, RRAGC, CDKN1A, MPL, COL6A2, FGF7, TLR4, RRAS, GNA15, IL21R, ITGB5, CD36, TNFRSF4, TYK2, ITGB3, TNNC1, TSPAN14, RAD9B, IL1A, IKBKB, VEGFB, GAB1, LIF, C4A, GGH, RELT, WNT2, DNAJC5, KRAS, MAPK3, PRTN3, IL12RB1, LPIN1, BAIAP2, CD46, RNASE2, RASSF5, GNB1, MAP3K8, NLRP6, MAP4K4, ATP2A2, FGL2, TRAF5, EZR, BPIFB1, RASA3, PKN2, CASR, DUSP2, FLNB, PKM, ITGAV, BIRC5, PDGFA, MKNK1, DOCK1, PARP1, NOS3, PLCD4, CTSD, SHC1, CHRM4, LYN, RALB, STRADA, CTSC, CREB3L2, CD55, BCL2L1, MAPK8IP1, ZAP70, HMOX2, TNFRSF1A, TICAM2, MAPKAP1, CCR7, ORAI2, IL10, PDGFB, MCL1, SDCBP, CASP3, ITGB7, PIN1, HUS1, IL18, CCL11, GNG7, SOCS3, CXCL3, IL6, LTF, CCND2, MST1R, EFNA1, CDK6, VCAM1, MET, PCK1, ITGA3, ANPEP, TGFBR2, MAP3K11, ULK2, CALM1, ATP6V1B2, PRDX6, PLAU, PLD3, BIRC3, PAK1, CARD11, FADD, STIM1, FOS

Column: pone.0298835.s006.xlsx-Tabelle1-Unnamed_1
Genes (51): NOTCH1, EFNB1, EMP2, PLXNB2, STRADA, PDGFA, SP1, IGF2, S1PR2, AGK, VEGFB, COL1A1, CTSD, ETNPPL, NHERF1, PFKFB2, BDKRB2, APC, EGFR, EPO, HRAS, HBEGF, WNT4, DOCK1, TCF7L2, ATP2A2, GPAT4, PTDSS1, C8A, CASR, C7, GSK3B, GPD1, PDPK1, LEF1, BMPR2, AKT1S1, IGF1, MTMR3, TBC1D1, MAPK1, SEMA6A, NOS3, ACER1, ULK2, PFKFB3, NR4A2, PCTP, AXIN2, ITGA5, DPYSL5
